Gene lists read by software from the paper's tables and supplementary files (Rummagene). Names were converted to human gene symbols, whatever the organism studied; row order is not kept.

Genes (29): MFN2 TIMM23 HDAC1 PEX19 MFF LAMP2 MT-ND6 MT-ND2 GAPDH RAB5A TARDBP TIMM22 UQCRC2 MT-ND5 MRPS18B NDUFB8 MT-ND3 MT-ND4 TOMM20 GFAP HSPD1 MRPL44 MT-ND1 MAP1LC3A MT-ND4L VDAC1 OPA1 SDHB TAT
Column: nihms789731.nxml--Antibody
Caption: MA or Biomatik (Wilmington, DE). Primary antibodies used in this study are listed in **Table 3**  Antibodies used in this study58K-9ATP5ACalnexinCalreticulinCleaved caspase3COX ICOX IICOX IIICOX IVCytochrome bCytochrome cF1β/ATP5BFlagGAPDHGFAPGFPHDAC1HSP60LAMP2LC3MFN2MFFMRPL44MRPS18BNanogND1ND2ND3ND4ND4LND5ND6NDUFB8OPA1PEX19RAB5SDHBSSEA3SSEA4TRA-1-81TATTDP-43TDP-43 p409/410TIM22TIM23TOM20TOM70UbiquitinUQCRC2VDAC1

Paper: PMC4974139
